Paper: PMC6030191
Source: Rummagene, which extracts columns of genes from supplementary tables. Genes are given as human symbols even where the study used another organism, and not in the table's order.

Column: 41598_2018_28292_MOESM1_ESM.docx-1-Molecules
Caption: and six were involved in immunological functions, particularly in T cell development (Supplementary Table **S1**)  Supplementary information
Genes (7): SPP1, BLM, BIRC5, F13A1, GCNT1, PDGFRA, SOCS2
